Paper: PMC11736123
Source: Rummagene, which extracts columns of genes from supplementary tables. Genes are given as human symbols even where the study used another organism, and not in the table's order.

Column: 41598_2025_86094_MOESM4_ESM.xlsx-Common_proteins-TOP_100_Vesiclepedia
Genes (100): RAP1B, ANXA1, MYH9, VCP, ACTN1, H4C1, PFN1, RAN, YWHAE, EIF4A1, CD63, CCT4, CD9, PKM, HSPA8, PRDX1, PGK1, EEF1A1, GAPDH, GNB1, EZR, EEF2, RAB10, CCT8, YWHAB, HSPA5, TFRC, H4C6, CLIC1, TUBB4B, TCP1, BSG, A2M, H4C9, YWHAQ, SDCBP, H4C12, C3, RAB5C, ALDOA, CCT3, TPI1, H4C4, CLTC, ANXA7, RALA, ACLY, HSP90AA1, RAB7A, IQGAP1, TSG101, PRDX2, H4C2, ANXA6, CDC42, HSP90AB1, H4C8, ITGB1, ACTB, FLNA, ACTN4, PPIA, RAC1, KRT1, MSN, FASN, LDHB, CD81, YWHAZ, LGALS3BP, GDI2, ANXA11, KPNB1, CCT2, FLOT1, ENO1, TLN1, FN1, ALB, ANXA5, GPI, GNAI2, CCT6A, GNAS, PDCD6IP, UBA1, KRT10, LDHA, ATP1A1, H4C11, CAP1, YWHAG, GSN, GNB2, ANXA2, CFL1, H4C16, SLC3A2, RHOA, AHCY

Column: 41598_2025_86094_MOESM4_ESM.xlsx-Common_proteins-27_common_elements_in_Top_100_EVs_hNRs_EVs_and_hiPSCs_EVs
Genes (27): ALDOA, HSP90AB1, EEF1A1, ENO1, GSN, A2M, SDCBP, CLTC, H4C1, PKM, PRDX1, EIF4A1, LDHB, FN1, ANXA5, ANXA6, FLNA, MSN, ATP1A1, ACTN1, HSPA8, YWHAE, C3, VCP, PFN1, KPNB1, SLC3A2

Column: 41598_2025_86094_MOESM4_ESM.xlsx-Common_proteins-53_common_elements_in_Top_100_EVs_and_hNRs_EVs
Genes (53): ANXA11, ANXA1, GPI, RAC1, RAB5C, TSG101, PRDX2, CFL1, CCT8, IQGAP1, CD81, CD63, YWHAG, PDCD6IP, YWHAZ, FASN, CCT2, GNB1, TCP1, YWHAB, CLIC1, RALA, CDC42, CD9, EZR, GNAS, GNB2, TPI1, CCT6A, UBA1, ITGB1, AHCY, CAP1, CCT3, TUBB4B, TLN1, MYH9, ACLY, PGK1, RAB10, RAN, RAP1B, GDI2, PPIA, YWHAQ, CCT4, BSG, HSP90AA1, RAB7A, EEF2, TFRC, LGALS3BP, LDHA

Column: 41598_2025_86094_MOESM4_ESM.xlsx-Common_proteins-32_common_elements_in_hNRs_EVs_and_hiPSCs_EVs
Genes (32): IDH1, JCHAIN, PHGDH, TUBA1B, MDH2, H1-5, BASP1, H2BC18, MFGE8, NHERF1, GNB4, ACTA1, C4A, SLC2A3, TUBA1A, LAMP1, H3-3A, CALM3, HSPD1, LTF, TUBB, PODXL, HPX, IGLL5, ITIH4, APOA1, CLIC4, PZP, CLDN6, SERPINF2, SERPINC1, C9

Column: 41598_2025_86094_MOESM4_ESM.xlsx-Common_proteins-20_elements_included_exclusively_in_Top_100_EVs
Genes (20): KRT10, ALB, HSPA5, H4C2, H4C11, KRT1, GNAI2, H4C6, ANXA7, ANXA2, H4C8, GAPDH, H4C16, H4C12, H4C4, H4C9, FLOT1, ACTN4, ACTB, RHOA

Column: 41598_2025_86094_MOESM4_ESM.xlsx-Common_proteins-523_elements_included_exclusively_in_hNRs_EVs
Genes (517): SEC31A, SYNCRIP, NAP1L1, CAT, KRT74, DHX15, DARS1, LRRC32, VPS25, RPL3, TSPAN14, RPS20, SCARB2, MPZL1, SLC1A5, DYNC1I2, SLC39A1, MIF, PCBP2, DNAJA1, RTN4, PAFAH1B3, RPS3A, EHD2, SLC44A2, ATIC, ANKRD50, LIN7C, CP, RPS23, PSMA4, ATP8A1, MARCKSL1, GPM6A, TNC, CXADR, ATP2A3, ASS1, FLNB, COPB2, UGP2, RPL11, CAV1, NUDCD2, IRGQ, PELP1, PDCD6, SEPTIN11, WDR77, CD276, PCNA, CRYAB, NID2, CPNE1, RPS13, DDX39A, LSAMP, RAB15, DCTN1, SERPINH1, SRC, PLOD1, PTGFRN, PSMD2, EIF3CL, RPSA, TUBB2B, RHOC, ARPC2, EIF3A, RPL22, LRRC57, UBXN2B, RPS4X, MYO1B, RPL24, ITGA5, RPL17, GANAB, PFAS, CRABP1, RAB43, EHD1, SMPDL3B, BUB3, RPL4, COPB1, SRP14, KPNA2, UBA2, COL6A2, TUBB2A, OLA1, GLG1, ABCE1, GARS1, RPL36AL, PAPSS1, AP2B1, RACK1, FZD7, RBBP4, ITGB5, AHCYL1, GLIPR2, ATP6V1A, DHX9, EDIL3, EPRS1, RPL7A, HNRNPH1, MRC2, HSPA4, PXDN, MCM2, RARS1, HNRNPD, H2AC21, CAPN2, MYH10, RPL29, PLD3, PSMD3, EML4, ACOT7, DPP4, ADAM10, BTBD17, HYOU1, ENG, TUBB3, GNAI3, NGFR, COPS3, IGF2BP1, BROX, RPL21, RPL18A, PPP1CC, RPA1, IPO5, MITD1, SAR1A, ALPL, DBN1, KPLCE, PTK7, SEPTIN2, SMARCA5, DDX17, RAB14, DIP2B, ECPAS, PRKDC, CTNNB1, EIF2S1, PTGES3, SLC7A5, RPL36, GSPT1, PSMD13, HNRNPA1, DPYSL2, TM9SF4, RHOT2, TECPR2, PPP2R1A, PDGFRB, FARP1, JAM3, EIF4E, RPS10, HMGCS1, CRABP2, HP, RPL12, IST1, RPL35A, POMGNT2, PLP1, DNAJC7, RPL23, EIF3L, TSPAN6, HGS, SSRP1, DDX5, KRT18, SYT1, PHB1, EPB41L2, GNAI1, COL26A1, OTUB1, RAB5B, AP4B1, APRT, NME1, PSMA3, EIF3D, ALDH1L1, PSMD11, TSPAN9, RPL19, SEPTIN7, SERPINE2, XRCC5, KATNAL2, XPO7, PRSS23, U2AF1L4, RAB2B, SRSF6, RAP2C, FERMT2, LAMP2, GJA1, TNPO1, ATP5F1B, RPS16, THY1, MATR3, PLS3, GLUL, CKB, FARSB, IARS1, SGCD, PPIH, FTL, G6PD, DYNC1H1, RPL13A, SLC16A2, CD47, TRIM28, RPS18, SLC16A1, MARCKS, NRAS, RPL10, RRAS, PSMC5, RPS27L, PAICS, ENO3, PEF1, SLC16A3, DNAJA2, SNRNP200, PRMT1, TTYH3, PLXNB2, ACTR2, PPCDC, POSTN, IMPDH2, HSPA1B, CTNNA1, NCKAP1, CFB, GLDC, EIF3F, AARS1, ARPC4, HDAC1, DYNC1LI1, RPL5, YWHAH, CYFIP1, EHD4, MME, TKT, CD151, CD82, PSMB6, HNRNPM, IGFBP3, RPS5, RAB1A, RTCB, FSCN1, RPS15A, PSMD6, TUBGCP2, CDO1, NPEPPS, PRDX6, SND1, VARS1, FABP5, SAE1, RRAS2, LPL, EIF4A2, PVR, RPL9, CTNND1, POLK, IGSF8, RPS9, LGALS8, PROM1, DLG1, COL6A3, RPL34, PSMC1, SEPTIN9, CSE1L, PSAT1, CAD, RPS26, RPS14, STRAP, PAFAH1B1, EVA1B, TLE1, HSP90B1, RPS8, GSTM3, PLTP, APOE, CD59, FARSA, EEF1G, ADH5, XPNPEP1, UGDH, RPS3, MTHFD1, XPO1, RPLP0, GAP43, EPHA2, TTYH1, NOP56, HNRNPU, VPS35, HBA1, CDK1, STOM, TXN, NQO1, CA14, EIF2S3, PGAM1, SLC35F6, HSPB1, EIF3B, RUVBL2, CCT5, RRM1, CYCS, FDPS, WDR1, SRI, PALS2, MFAP2, IGSF3, VPS37B, TGFBI, ITGAV, CNP, ACACA, FAM234A, CRYZ, DMD, RAB11A, RUVBL1, DSTN, NCSTN, RPL13, MYL6, CTPS1, DDX3X, TSPAN3, TMED9, PSMD12, FTH1, PA2G4, STIP1, ARF3, MVP, ILF2, PSMC3, ITGA1, GSTP1, EMILIN1, GPM6B, UTS2, TUBB4A, RPL15, RPS25, HAPLN3, EXOC3L4, UBE2NL, EIF4A3, SLC22A4, ASNS, SRSF1, SRSF3, SFPQ, STAM2, TARS1, ARF4, ZC2HC1C, ITGA3, EEF1D, RPS7, RPL27A, CFI, VSIG10, TF, PDZD7, MVB12B, H3-7, RPL28, RPL6, GMPS, EIF3E, PLCG1, RPL18, MYADM, ARF5, CRMP1, ANXA3, AP2M1, RCC2, EIF5A, KHDRBS1, RPL8, PSMC4, FLG, TASOR, MARS1, DIP2A, PRPF19, KIF5B, PYGB, NEDD4L, SARS1, VCL, PRPF8, SPTBN1, MYO1C, MAP4K4, CDH13, CLU, CD99, RAB13, UBE2M, CPNE3, RPS6, EVPL, CAND1, RAP2B, COPA, ARPC3, MACROH2A2, COL6A1, RAB35, VPS28, EFTUD2, HNRNPC, WDR18, VAT1, RPS11, NARS1, ATP2B1, SRSF8, S100A11, PSMA6, MYG1, UCHL1, TPM4, BCAT1, MEST, MMP14, COPG1, TSPAN4, NCAM1, VTN, CASK, HNRNPL, PSMC6, PCBP1, CCT7, VTA1, TBCD, ALCAM, DDAH2, VIM, ARCN1, RPL7, ATP1B3, RPL14, ACTR1A, PRELP, HNRNPR, GNAQ, SLC2A1, IPO7, GPC6, PGD, AP2A1, XRCC6, AKR1B1, HNRNPK, CRYAA, PSMC2, H2AC20, SLC44A1, LCA5, PPAT, ACTL6A, PFN2, RPL10A

Column: 41598_2025_86094_MOESM4_ESM.xlsx-Common_proteins-15_elements_included_exclusively_in_hiPSCs_EVs
Genes (14): NID1, POTEE, RAB39A, HBE1, TINAGL1, LCN1, GC, KIF23, SACK1H, BLMH, NEFH, PPARD, RBP4, F11R

Column: 41598_2025_86094_MOESM4_ESM.xlsx-GO_analysis-GO_0007417
Genes (60): YWHAQ, HDAC1, PRKDC, MACROH2A2, UGP2, CKB, SERPINE2, BASP1, YWHAE, HSP90AA1, NARS1, PLXNB2, PAFAH1B1, MARCKSL1, ENO3, ANXA3, AARS1, YWHAH, DMD, GNB4, WDR1, DPYSL2, CNP, PRPF19, IGF2BP1, PHGDH, SLC2A1, C3, VIM, GNAI3, SYT1, CTNNB1, G6PD, CDC42, CALM3, HSP90AB1, TUBGCP2, PLP1, GSTP1, XRCC5, ATIC, NCKAP1, RTN4, SRC, HNRNPD, ATP2B1, HAPLN3, ITGB1, NGFR, NCSTN, ARCN1, LDHA, GSN, PAFAH1B3, DCTN1, CTNND1, ACTL6A, MARCKS, CTNNA1, CLU

Column: 41598_2025_86094_MOESM4_ESM.xlsx-GO_analysis-GO_0031175
Genes (66): NCKAP1, DIP2B, TNC, THY1, IGF2BP1, CTNNB1, RAB35, MAP4K4, PRMT1, DBN1, CNP, DIP2A, FN1, TUBB2B, ITGA1, PTK7, RPL24, ALCAM, KIF5B, GPM6A, CFL1, ITGB1, DMD, VCL, ARF4, EHD1, BSG, RAB10, NCAM1, UCHL1, CRMP1, HSP90AB1, NGFR, PLP1, CPNE1, ACTR2, TUBB3, NEDD4L, FLNA, EPHA2, IQGAP1, VIM, PLXNB2, PHGDH, NHERF1, HSP90AA1, IST1, CTNNA1, GPM6B, CDC42, FARP1, PDZD7, CRABP2, SYT1, RAC1, RTN4, PAFAH1B1, APOE, ITGA3, GAP43, RAB13, CYFIP1, SCARB2, RAB11A, YWHAH, DPYSL2

Column: 41598_2025_86094_MOESM4_ESM.xlsx-GO_analysis-GO_0043209
Genes (9): PLP1, ITGB1, CNP, TUBB4A, CALM3, JAM3, DLG1, HSP90AA1, GLUL

Column: 41598_2025_86094_MOESM4_ESM.xlsx-GO_analysis-Item
Genes (21): NGFR, PHGDH, NCKAP1, CALM3, HSP90AB1, CTNNA1, CDC42, CTNNB1, CNP, IGF2BP1, PAFAH1B1, PLXNB2, PLP1, YWHAH, DMD, DPYSL2, ITGB1, SYT1, HSP90AA1, RTN4, VIM
